Paper: PMC6813218
Source: Rummagene, which extracts columns of genes from supplementary tables. Genes are given as human symbols even where the study used another organism, and not in the table's order.

Column: Table_1.docx-0-Supplementary_Table_1_PCR_primers_used_in_this_study
Caption: reactions were composed of 1X Taq polymerase PCR buffer, a primer-specific concentration of MgCl2 (**Supplementary Table S1**)  Click here for additional data file
Genes (5): FAAH, PPARG, PTGDR2, PTGS1, PTGS2
